Gene lists read by software from the paper's tables and supplementary files (Rummagene). Names were converted to human gene symbols, whatever the organism studied; row order is not kept.

Genes (6): ABCC4, NLRP3, SLC22A7, XDH, IL6, ABCG2
Column: main.nxml-Table_1-Gene_name

Paper: PMC11215333
